Gene lists read by software from the paper's tables and supplementary files (Rummagene). Names were converted to human gene symbols, whatever the organism studied; row order is not kept.

Genes (7): NRAS, BRAF, KRAS, PDGFRA, KIT, PIK3CA, EGFR
Column: 432_2018_Article_2742.nxml-Table_2-Gene

Paper: PMC11813463
